Source: Rummagene, which extracts columns of genes from supplementary tables. Genes are given as human symbols even where the study used another organism, and not in the table's order.

Genes (258): HAPSTR1, TUBGCP4, SEC14L6, EGLN2, CHRNA5, DDRGK1, KCNN4, ADAT1, TMEM106C, WDR74, LGMN, THAP11, ZNF843, FXYD7, SIM2, WDR44, PIGQ, GRP, KIF3B, PNPLA5, CDKN1B, SLC23A2, SP6, ZNF441, SIN3B, ASIC2, LYSMD4, ZC3H7A, SYNJ1, KIRREL2, DDX10, BLCAP, CATSPERG, RINL, ABHD12B, USP31, ATP6AP2, TAFA2, OPRL1, CDH13, ARVCF, KCNA5, VSTM5, ZFP1, NEURL1, DHDH, NIN, TMTC1, BICD1, OTUD5, ZNF286A, VCPKMT, XRRA1, MADD, ANAPC7, CEP170B, DHRS13, PHLPP2, RAP2A, BSCL2, TDRD9, LIG4, ADAD2, FTSJ1, IDS, SPTBN4, JOSD1, SIRT3, ANKRD24, MPZL3, TSPAN19, CKAP5, ZNF668, OSBP2, MYG1, PDXK, ZNF726, RHEBL1, URB1, NOS1, LSM14B, SEZ6, MMP17, ZNF689, GPR137C, GSPT1, HS6ST3, KRTAP5-7, TSHZ2, CA7, MPP2, EFNB2, SGSH, HRK, LCTL, CLEC16A, MBOAT7, GALNT18, SIRAL2, TMEM25, ADRA1D, YPEL1, CMIP, KLC2, CBARP, TPX2, CARS1, KCNJ6, LRRC20, FBXO27, LIPG, GLTPD2, CHGA, PGAP6, TADA2A, RANGRF, COASY, PLEKHD1, GNA11, NMRK2, THAP10, PPP5C, TIGD3, CBX8, DENND6B, MTRF1, TCF25, FUT1, GDPGP1, TBC1D25, SPAG4, PRKCB, RASD2, FASN, STK26, RAP1GAP2, OGFOD1, ABCA3, LRRC56, SIPA1L3, IL11, AKAP1, VPS35, SKA1, GEMIN4, COG1, ZNF845, SLC16A8, SULT4A1, MASTL, PPP1R12C, RUNDC1, ZNRF1, NDEL1, RTL8C, MBD1, RAPGEFL1, MAPK8IP1, ZBTB25, MED9, TMEM63C, LRRN4CL, TMEM132C, RACGAP1, RASL10B, ZNF69, SLITRK5, TNFSF9, PGP, TXNDC11, FGF13, ADPRM, DRICH1, CDK8, PHLDB3, CCNP, TM2D3, TMEM179, TMEM117, G6PC3, AGAP2, MTUS2, DENR, PRMT1, ZNF74, CBLN4, SMIM17, HAPLN4, GGT7, CA4, ARPP19, DBNDD1, ITFG1, GPATCH1, UBE2L5, GSTO2, SREBF2, STX1B, ACLY, UBE2Z, ATP8A2, VPS11, STT3A, HLCS, RCOR2, B9D1, NAB2, SHOC2, CDH3, NSDHL, MPHOSPH8, SSBP4, PPFIA3, PRRT2, LRRC37B, CELF4, TMPRSS6, SLC9A7, TMEM62, ZNF681, ZFY, AP1M1, DDA1, GLT1D1, NDN, DGAT2, IRF2BPL, ZNF329, NBEA, C2CD2L, RGS9, NTN4, PDE4A, RALGAPA1, SYN3, NLRP2, AMIGO2, SLC16A7, ZNF587B, HDAC5, TOX2, ITPKA, EFNA2, NUP50, LRRC4B, SMARCA1, ZGLP1, XBP1, TMEM200C, ZNF410, SENP3, ITGA3, SCO1, LOC102724594, MAGED1, STIM1, LZTS3, RNF26
Column: elife-70779-fig8-data2.xlsx-Raw_enrichment_results-Unnamed_707
Caption: of the adjusted p-value of each term. See also Figure 8—source data 1 and **Figure 8—source data 2**  Enrichment results of the genes in the consensus module (colored ‘turquoise’)

Genes (264): PHKB, SLC38A1, ZNF385C, WASF3, HROB, NGB, SLC26A11, MAGEC3, GATD3, PNPLA3, KRTAP5-9, UBE2S, USP2, ANKRD24, SHISA9, PHOSPHO1, RRAD, GPC3, DNAAF9, ABHD12B, LTK, LMNTD2, GDAP1L1, ARCN1, SLC23A2, ZNF821, ZNF835, PVR, USP47, WFDC1, ASPG, BSCL2, PNPO, PSPC1, AKAP5, DMKN, HLCS, ZNF563, DCLK1, CELF1, MC1R, B3GALT5, DPAGT1, SPOCK2, VAT1L, WDR13, ELL, AHNAK2, XKR7, AURKA, MOAP1, TMEM106C, SLC17A7, SYT5, KSR2, XPOT, CEP170B, CYP24A1, RAP2A, DPF1, RRM1, SORCS3, CHGA, AAGAB, GNPNAT1, RETREG3, LARGE1, ZC3H7A, APC2, IFNAR1, NUP93, BAIAP2L2, C11orf87, TMEM132D, DZIP1, SLC7A1, TANGO2, NEU3, ZNF774, SYT3, ZNF814, TRMT6, CHRNA3, KCTD13, NR2E3, ARHGAP44, FADS6, TAFA2, DCC, FBXO27, ZSCAN1, ADRA2A, PDK2, SLC35E4, IPO5, SMARCD1, TMX3, CDH13, SHD, SSTR3, SNRPN, SEZ6, ULK1, ZNF69, EFNB3, OCEL1, PRSS36, HS6ST3, GPN3, GNG3, PATE2, TMEM25, ORC6, CFAP119, SLC25A45, EDC4, CNIH2, PANX1, IRGQ, ADAT1, HINFP, CAMSAP3, DGKH, VAT1, DOC2B, TNFRSF13C, RNF6, STIM1, DUSP14, PI4KA, TM6SF2, DGKZ, TMEM185A, ZNF324B, DYRK1A, SYNJ1, SMIM10L2A, GRIN2A, EGLN2, NRIP1, CD27, CDKN2D, IRS2, GLOD4, OCRL, SBF1, GLT1D1, CBX4, NECAB2, G6PC3, CAPRIN2, GTSE1, RUSF1, TSPYL2, CCNDBP1, RAB18, RNF152, RAI1, GPI, OTUB1, CACNG5, TMEM132E, PPM1F, NDEL1, MYZAP, GP6, VSTM2B, ZFP1, ARHGDIG, KREMEN1, UPK1A, CCDC120, RMI2, PGBDF, ZCCHC12, CHRM1, C19orf12, GIT1, WNT11, GLCE, TP53BP1, MYADM, MYO5B, TTC19, FBXW8, EFNA2, LOC102724594, CERS3, RBFOX2, PNMA3, FZR1, LRFN1, P2RX5, RAB11FIP3, NNAT, WIPF2, DNM1L, RAB40C, INPP5J, RNPS1, MAP2K4, PRSS8, LHB, CDK16, DDX3Y, FAM234B, YIPF2, ZNF529, HDAC5, CDKL1, EBP, RHBDL3, TXNDC16, CSNK1D, PNPLA5, CASK, GSS, MINK1, PSMD13, SLC47A1, STN1, ARHGAP28, ARK2N, NPTXR, RSL1D1, ATF5, BRMS1L, CABIN1, ZKSCAN2, FAM161B, GTPBP3, CALCOCO1, PLD3, WDR88, AMDHD1, EARS2, CIPC, HSPH1, PHF20, TIMM22, LILRB5, HAS3, APPBP2, NXPH4, MYH10, CCNF, DNMT3B, NALF1, CSTPP1, NTS, PITPNM2, GGN, EPS15L1, METTL1, HRH3, PNMA8C, MARCHF9, COL2A1, TSPOAP1, SIRAL2, B9D2, SLC8A3, SKA1, TUBA1B
Column: elife-70779-fig8-data2.xlsx-Raw_enrichment_results-Unnamed_708
Caption: of the adjusted p-value of each term. See also Figure 8—source data 1 and **Figure 8—source data 2**  Enrichment results of the genes in the consensus module (colored ‘turquoise’)

Genes (262): TEDC2, GSG1L, SLC32A1, FOXK2, ASB16, RRM1, RASGRF1, HPRT1, PPFIA3, GAS7, RTN3, C17orf75, GNAZ, ZDHHC22, TRIM72, ELAC2, DDX6, C15orf61, FGD1, PSMD7, ZSCAN29, DOK5, KCNC3, PRRG3, ZNF382, TMED8, MBTPS1, TMEM132D, MRM3, DDX28, HDAC5, RASSF7, SLC9A6, PRDM15, CAPN5, PNMA8A, VAT1L, PPIP5K1, TBC1D25, ZSCAN18, R3HDM2, PRPH, AKAP10, HYLS1, GIT1, CDYL2, ATP23, TTC9C, TUBB3, DRG1, SERPIND1, FLRT1, EPB41L1, GGNBP2, VTI1A, SHANK3, UTY, CORO6, UBL3, CACNG4, ZNF287, CES3, B3GLCT, MRTFB, ATP1A3, MYH10, DENND5B, LRP3, IGSF5, GALR3, TMEM184B, MEAK7, CCNF, CLEC4G, LONP2, FAM216A, ZNF416, PNMA6A, RPH3AL, CHD3, CSTF1, PROSER3, MICU1, CCNE1, ASB7, LIN7B, GSPT1, DYRK1A, PARVB, SEPTIN3, CRK, GPR137C, YJEFN3, PTPRM, SAMD14, TTPAL, PFKM, ADAM21, TESC, SPINT2, PGRMC1, SCAF1, SLC35E1, MAP1S, ZNF181, SOCS7, JAG2, SCYL1, PRSS36, SPTB, TNFRSF11A, FHIP1B, ATF7IP2, COQ6, SPTBN4, BABAM1, ZNF563, ARHGEF7, ADAT1, HDIP1, SKA3, LRRN4, GRIN2B, RNF121, PPM1H, ELK3, KCTD2, AKAP11, TRIM9, KCNH4, EPN1, SHANK1, RDH13, STX1B, TOMM40, KIF23, SAMM50, SORCS1, TIMM29, BCAS3, GID8, SPRED3, CHGB, ATL1, SLK, IPO5, B9D2, MPP7, NFE2L1, NECAB2, NECAB3, ARCN1, SOHLH2, RNF43, THY1, DKK3, TPBGL, KBTBD4, UBR7, SLC9A7, ARK2C, DNMT3B, RTN4R, BMP4, DCC, SNURF, STK24, PDE1B, CAMKK1, NPTX1, C2CD2L, ARL2BP, NBR1, HS6ST3, GNS, CFAP410, RORA, COL2A1, TIMM50, LIG4, ACP2, KRABD5, PIGQ, ZNF324, RBM11, NXPH3, DOC2A, RPAP1, AHNAK2, MFSD12, CDK8, GTSE1, CARM1, DHPS, C19orf12, REX1BD, ADISSP, LIG3, USP25, ARHGAP20, ABCG4, KCNN4, SENP8, LENG9, MBD2, IDS, AMBRA1, MTRFR, MAGIX, LRFN1, OXGR1, CDC6, CACNG2, PCSK1N, CACNG7, UTP14A, VAMP1, MMP17, YWHAH, UNC45A, CERK, FSD1, CHTF8, USP12, APC2, PGAP6, TMUB2, MOAP1, GID4, CBX7, PKP3, SGSH, RBM12, SGSM1, CYP27B1, TOM1, B4GAT1, DNAJC28, KITLG, PLK5, ARHGAP44, AP1B1, TUBG1, PKP2, SNN, PUS1, SEC23A, TMEM179, GNG3, RHBDL1, LETMD1, RSL1D1, MBD1, SLC6A4, PPP6R1, DOK6, USP11, UBFD1, RFC5, ATRN, GPR83, C17orf107
Column: elife-70779-fig8-data2.xlsx-Raw_enrichment_results-Unnamed_709
Caption: of the adjusted p-value of each term. See also Figure 8—source data 1 and **Figure 8—source data 2**  Enrichment results of the genes in the consensus module (colored ‘turquoise’)

Genes (258): PPP1R12C, C19orf73, ZIK1, DMKN, ARL4D, FHIP1B, ZNF668, XYLT2, NLRP2, PARP6, SLC25A14, ATP2B1, NUDT14, CERK, SLC6A4, ALKBH5, ZBTB45, MPND, COX10, DHPS, STRC, DDX25, DCLRE1A, CACNG1, PYDC1, TCF20, SNX32, METTL1, KRT222, CHRNA4, ADISSP, DCTN5, SAMD15, FBXW9, ZFTA, DHRS11, RAD51D, DDX6, TM2D3, FBXO33, NGB, C1QTNF4, AFF2, GGN, TIMM22, CDK17, PLD6, UPK2, NPHS1, PLK5, ZNF582, RAB40B, TMED3, TXNDC11, YWHAH, CDK16, SLC9A5, INSL3, NR2E3, DEAF1, CIAPIN1, TSHZ3, ZNF329, LIN52, RTTN, ZNF181, IFFO1, ADAM20, LTBP4, USP25, BMP2, SLC17A7, CBLN4, NIN, SLC26A11, ZNF267, TMEM62, USP22, PAK1, RHOT1, PNMA6F, TIMM50, BCR, ATP6V0A1, SKA1, SPATS2, CEP170B, TPM1, TMEM223, CDYL2, TRPM2, ULK1, PNMA6A, MBOAT7, SCO1, TTC9C, UTP4, MADD, STEEP1, FBXO21, MBD2, RAP2A, PIGQ, RAB12, SHISA9, CCKBR, ZNF544, CILP2, RUNDC3A, YIPF2, DYRK1B, ACTR5, TUBG2, LRRC56, GARIN5A, TRMT6, H4C16, REXO1, WAC, CAMTA2, MCU, HROB, VAT1L, CSRNP2, ABHD8, SYP, NEFH, MMP17, GABRB3, AMN1, EIF3L, USP10, MAP1LC3A, CENPN, SYNGR1, TLK2, SOX1, CDKN3, RPTOR, PRMT1, KAT7, IRS2, SLC25A15, XPNPEP1, ESYT1, SULT1A2, WDR13, SIK2, FOXRED2, INHBE, SLC38A8, TEKT5, SLC16A7, TUBGCP4, GART, PRR36, EPOP, MED26, TMEM59L, PMEPA1, GLG1, KATNAL1, NECAB3, UBR7, CDC25B, PPTC7, FRY, HINFP, ELAC2, BRSK1, MAGED2, ALG12, USP2, CCNE1, JPT1, SYN3, ST8SIA5, KCNJ4, GRIK4, TEDC2, WASF3, ZNF223, PARVB, DLGAP4, FGF9, CALM3, SBNO1, PDE2A, PRDM15, ZNF526, UBE2Z, PFKM, GNPNAT1, MAP2K5, SPC24, RAB40C, ZNF574, MICAL2, JAG2, GAS7, CDH7, WDR24, GSPT1, SNAP29, SLC37A1, PARN, TM9SF2, PKIG, RAB27B, NCAM2, SLC29A2, ZNF567, RILP, TLCD3B, SLC35A2, ENOX1, PVALB, STK24, KIF21A, SEZ6L, NSDHL, NETO2, RAB15, ATG13, RCVRN, KLHL35, ASB8, LRFN3, ZNF41, RYR1, PRC1, ATXN7L3, KLK5, UNC79, TBC1D30, PIP5K1C, GSTO2, ESRP2, STIP1, SESN3, KCNAB3, HSDL1, ATP2A3, CBLN1, PABIR2, PSMD11, NF1, TBC1D24, MTMR4, TBC1D22A, ASMTL, CLPTM1, RASL11A, WSB2, DPY19L2, POLE, ZNF74, TRIM72
Column: elife-70779-fig8-data2.xlsx-Raw_enrichment_results-Unnamed_710
Caption: of the adjusted p-value of each term. See also Figure 8—source data 1 and **Figure 8—source data 2**  Enrichment results of the genes in the consensus module (colored ‘turquoise’)

Genes (260): ABCG4, HDHD2, LENG9, PRMT1, ATP23, GGA3, POU6F1, NUP88, PNMA6A, RNF41, CNTNAP1, TP53TG3D, FLCN, HNRNPL, VPS33B, TAFA2, CRTC1, CIC, GGT7, THOC5, TVP23A, SHISA9, LMNTD2, PIP4K2B, MRM1, CELF6, BMAL1, IPO5, VAPB, NPTXR, ADPRM, SLC7A4, FDXACB1, SCARF2, GCH1, PROSER3, NPTX1, MED6, UNC79, AQP11, ZNF829, MAPK3, KLK7, ZNF233, PCCA, GPHN, CDK5R1, BMP4, TRIM69, NSDHL, FBXL16, WIF1, CKAP5, NUDT14, MINAR1, CPT1C, KIAA0513, SLC16A8, TM9SF2, SACK1G, TFF3, SPRED3, CCDC92, ARHGDIG, MBTPS1, PGAM5, MAGEH1, KCNK4, FBXW9, TMX4, ATP2B3, UBE2G1, RUNDC3A, MIEF1, TMEM38A, CACNA1G, BAIAP2, BRAP, NOMO1, NKRF, C11orf68, BICD1, RASL10B, RAE1, TBCEL, USP12, AHNAK2, TAOK3, UNC13A, DSN1, SULT1A1, ASPDH, DCUN1D2, TIMM29, ASB2, NIP7, DACT3, ARHGEF7, COX10, TNPO2, THY1, ZNF93, CDYL2, DCC, RTL8C, KCNN1, KSR2, GLCE, DRICH1, SLX9, KCNQ2, ULK1, CCNDBP1, TBCD, OTUB2, DBNDD1, PIANP, MOV10L1, STK26, REXO1, COASY, RRP7A, SMG8, ZSCAN22, LRFN5, TMEM223, CBLN2, ELK1, CHODL, NPAS4, ABHD12B, TRIM72, NLE1, NDRG3, ASPHD2, SYNE4, TANC2, NPHS1, TBC1D24, DUSP3, UBXN6, ATP6V0C, CCKBR, ALOXE3, APBB1, AP5S1, ITGA3, RAB40C, ARHGEF17, ZC3H7A, LRRC37B, SORCS3, ECD, SACK1D, WDR74, RNF24, FLT3, TMUB2, NEDD4L, TMED8, SLC2A13, CCDC184, MRTFB, KICS2, DOK6, CA12, POLR2C, USP11, CACNG2, GEMIN7, IL11, RFPL2, LRRC55, SNAPC2, TP53BP1, PIM2, SACS, SLC35A2, TAFA5, SLC5A3, KCNK15, NOS2, SELENOV, ZFP28, NUDT4, KIRREL2, WDR24, ADAD2, RPA1, SYNDIG1L, ZNF530, APP, RUSF1, CRIP2, PUS1, KPNA2, CELF1, CHP2, LYLDT1, USP27X, GDPD5, ITFG1, SMNDC1, KBTBD6, ABR, SCO1, GAS7, KRT23, CMIP, KCNH3, KCTD17, SERP2, STS, BMP2, SLC17A7, UBE2L5, TOX3, GABRA5, KLF16, MAP3K10, RTL6, SLC37A4, LARGE1, NUMBL, MAP1LC3A, ZNRF1, PPP1R12C, TJP3, HS3ST3B1, WDR7, H2AJ, KIF5A, EPS8L2, LRRC36, CNTN5, RALBP1, FAM171A2, CRK, RAB3D, PKNOX1, ANKRD27, ALKBH1, ZCCHC3, SENP8, RHBDL3, PLA2G15, CCDC7, CFAP410, TRUB1, UPK2, MAST1, CENPN, KL, ERVK3-1, UBE2S, SPINDOC, DEDD2, PHOSPHO1, CDON, APAF1
Column: elife-70779-fig8-data2.xlsx-Raw_enrichment_results-Unnamed_711
Caption: of the adjusted p-value of each term. See also Figure 8—source data 1 and **Figure 8—source data 2**  Enrichment results of the genes in the consensus module (colored ‘turquoise’)

Genes (262): CHAF1B, GGNBP2, TRIM3, PNMA3, PITPNB, PPP4R4, AP2B1, UBE2S, ZSCAN29, EIF2S1, TTC19, CPAP, PYDC1, ADAT1, ZNF630, GRP, MAP1S, VPS35, MRPL42, MOV10L1, MAP6, TEX29, DUSP14, SMARCA4, DUSP5, ZNF585A, WFDC1, ZW10, CBX6, NXPH3, CRK, GAS6, HSDL1, RPAIN, ZNF584, TRPM2, PANX2, FAM171A2, NIPSNAP1, TMEM191C, GATD1, DCLK1, TRIB3, NLRP2, BTBD10, DPH1, VMA12, EPN1, RASSF7, RASL11A, RHOT1, ZNF48, SLC43A2, MBD2, HSD11B2, CHRM1, STRN4, ANKLE2, TMED6, CRIP2, QTGAL, PVALEF, SMIM10L2B, MARK2, LASP1, ADARB1, GCH1, SC5D, DOC2B, ZNF134, WDR24, WBP11, SV2B, B9D1, PRKCB, BAIAP2L2, TTC9, GSK3A, KANSL2, NUDT11, GSE1, DBF4B, PRPF40B, GDPD1, FBXO27, ARSG, CABIN1, FAAP24, RHBDL3, PELI3, SIAH3, UBQLN2, OTUD5, LTBP2, SLC7A1, CA10, PDXDC1, SYNE4, CYB561, PACSIN2, SCAF1, JAG2, ZNF180, PNCK, CACNA1I, C17orf75, SORCS1, SUDS3, RASD2, LRRC49, RNF157, CUL2, MPP3, PIP4K2C, SLC7A6, GPR162, NCAM2, FLRT2, LYLDT1, ALKBH6, ZNF41, OCEL1, KLF16, EIF1AD, LRRK2, RNF26, VAPA, ZNF653, HEMK2, DOK4, SLC37A4, CLEC16A, FAM168A, CDH13, ANKS1B, STK24, SEPTIN6, NKPD1, PARP6, RPUSD4, PDK2, MMP24, PI4KA, RPGRIP1L, GABRG3, HYOU1, ADPRM, ZSCAN22, APBB1, N4BP1, PARN, PVALB, TMX4, SIM2, SORD, CSNK1G1, GNAS, ZNF267, SLC37A1, SBF1, NALCN, SPNS2, ATRNL1, DSN1, KBTBD4, PGAP6, SCO1, CATSPERZ, PLCB4, RAB22A, MATK, SHROOM2, AP2A1, DYRK1B, MAST3, TOP1, TRPC6, RSL1D1, CBLN2, CDKN3, ACVR1B, SLC35F4, NETO1, EGLN2, RTN4RL2, RYR1, GNG13, PAFAH1B3, NEDD4L, ATP6V0C, CTIF, DNM1L, TRIM9, MAP1A, HSPH1, TNPO2, OTUB2, MDGA2, GALNT9, KBTBD7, RPH3A, ANKRD52, RETREG3, GPC3, ELAC2, KCTD14, PNMA6F, PPM1H, HS3ST3B1, WDR74, TIPE1, ZNF66, LRRC4B, GRIK4, LARGE1, HES7, CSTPP1, SAMD15, EIF3C, ZNF470, RTBDN, ARIH1, SEMA6B, MED9, BAIAP2, ARNT2, SSTR3, MRTFB, FARSA, SRC, CTXN1, TEDC1, TFE3, SYT5, HOMER3, PDPK1, KRT17, TTC9B, EEF1A2, XPOT, TDRD12, CMIP, NUP50, PUS1, MMP24OS, DNAJC9, KLK10, UBE2I, U2AF1, ADRA1D, PANK2, BECN1, CSNK1G2, CENPN, ASIC2, NPHS1, ATXN7L3, CPT1C, TAFA2, RFC5, GRIP1, RIMS4
Column: elife-70779-fig8-data2.xlsx-Raw_enrichment_results-Unnamed_712
Caption: of the adjusted p-value of each term. See also Figure 8—source data 1 and **Figure 8—source data 2**  Enrichment results of the genes in the consensus module (colored ‘turquoise’)

Genes (263): FGF14, PLXDC1, COPB1, AP2A1, NECAB2, PDXK, CELF6, SLC47A1, TXNDC16, ZG16B, VWA8, ARFIP2, ALOX15, SHANK3, EPS8L1, CHAMP1, TMEM229B, PVALB, RTN3, GSPT1, SMIM17, TUBGCP4, SBF1, SYN1, TERF2, TUBG1, RTBDN, CALR, RMI2, ACP2, BOLA2, AP3D1, MC4R, UBL3, TMEM132E, BLTP3B, RAI1, NOMO1, TIPE1, RBFOX2, GNAS, ADAD2, CEP126, IGLON5, SHANK1, TOM1L1, FBXL16, PPM1H, BLOC1S3, TIRAP, ANKEF1, ZNF875, PDZD4, CACNB3, PTPRS, CDH13, ZNF529, STMN3, GRP, NAPG, TUNAR, MPHOSPH8, TMEM255A, PANX2, PFAS, PDCD7, YEATS4, DYM, COL6A1, ATP6V0D1, ZNF843, TBCEL, DTX1, RAB11FIP3, SCARB1, WDHD1, TEDC1, TLNRD1, ATP2B3, ST8SIA2, SLC30A4, PPP4R4, ZNF628, CYGB, ZNF551, KICS2, CIC, BMERB1, GPATCH1, FKRP, SOHLH2, FAM117A, IL11, PSMD11, LRFN1, ZNF286A, CACNA1H, HLCS, MEIOC, AHSA1, CAPN12, HYOU1, P3H3, PHKB, ZNF407, B9D2, CEND1, ELAVL1, BAIAP3, APP, EFTUD2, TP53TG3D, SRRM4, NUDT14, ADORA2A, ATP8A2, ZNF584, RERG, DHX40, POLE, HIPK4, SUCLA2, DHRS11, PTGES3L, SPIN3, SOCS7, YWHAB, XPNPEP1, PRR19, WSB2, CCNY, DEAF1, VPS11, MAST1, ELFN2, KCTD17, THRSP, SNAP29, ARMH4, CACNG3, ZNF132, FTO, ZNF493, RAB6A, ORC6, ASB16, ARHGDIA, DDX24, ZFR2, NF2, CLIP3, TAMALIN, CNTN1, GALNT9, GCH1, COG1, THAP10, PCCA, TRIM3, ENTREP2, CENPV, GNS, ACE, SORL1, RNF24, MMP24, MRPS16, PDPK1, PKNOX1, ESRRA, USP2, CBX7, PLCB1, CADM1, ECSIT, BORCS8, TIAM1, PABIR2, ABHD8, RHBDL3, ESRRB, HCCS, NTN4, MAGED4B, C16orf95, XBP1, CFAP20, CPT1C, CSNK1G2, CS, PIK3R2, FAIM2, ST8SIA3, SRXN1, NIPA2, DPP3, COX10, RILP, PPIP5K1, ZNF829, MAP3K9, PRNP, SAMD14, UQCC1, PVALEF, VSTM2L, PSMC4, PVR, KANSL2, PTPRT, ARHGAP44, HAP1, GFRA1, ADPRM, VAT1L, TTLL1, SIM2, ZNF689, RBM20, CBLN1, KCND1, DNAAF2, SGSM2, C1QTNF4, WNT11, FAAP24, PITPNM3, FLT3, HCN4, BLCAP, ZNF667, ARHGEF25, FTSJ1, EDN3, IL17RA, RUNDC3A, L3MBTL2, SIRAL2, ATF5, RCOR2, SLC43A2, ZFP92, TMEM184B, CCDC120, VPS53, MEAK7, SPC24, INSL3, RASL10B, CLP1, CHRM1, GALC, TM9SF2, NETO1, B3GLCT, UNC119, CST6, F7, UBE2L3, ADCYAP1, SMIM10L2A, PRMT7, YARS2
Column: elife-70779-fig8-data2.xlsx-Raw_enrichment_results-Unnamed_713
Caption: of the adjusted p-value of each term. See also Figure 8—source data 1 and **Figure 8—source data 2**  Enrichment results of the genes in the consensus module (colored ‘turquoise’)

Genes (258): BBC3, PDXDC1, ADAM11, PSPC1, NOB1, MAGIX, HS3ST3B1, EPOP, CDK5R1, CILP, NR4A1, RTN4RL2, MBTPS1, HLCS, ZNF585A, ZNF569, MIP, NCAN, SLC25A22, PKP2, MRM1, VPS11, ATXN7L3, ALG8, MAGEL2, PRNP, ABCC1, FAM174B, BBIP1, RPGRIP1L, CACNB3, FAM156A, KL, CTXN2, KLK5, MXRA7, CDS2, TBC1D30, ZNF287, GRIPAP1, GOLGA8H, SNAP25, GATD3, TMEM145, ATP6AP1, FBXO34, RAB3D, SCRT2, ZG16B, ZDHHC5, ZNF529, TUNAR, NALCN, SPAG4, SYNGR1, PEG3, TEX30, KATNAL1, SC5D, TOMM40, SNN, DENND6B, RNF6, ISM1, FXYD6, MYRFL, ZNF567, ELAC2, KCNJ4, LPIN2, TTLL12, EPS8L2, ATP1A3, RPA1, DPY19L2, SULT1A4, ZNF675, NPTN, LRP3, UBASH3B, C1GALT1C1, GPR137C, PPP1R9B, UPB1, RTL8B, LIG3, C17orf75, NDRG4, HSD11B1L, CIT, HLF, MARK4, GTPBP3, PSMC1, FOXRED2, DPAGT1, TTI1, USP10, KCNH6, MADD, MNT, NECAB2, FTCD, TMPRSS6, ZBTB45, LSM14B, TAOK3, NEDD4L, MAPK8IP2, FAAH2, MINK1, ARHGDIA, SMNDC1, KCNN1, C14orf132, AKAP10, SPTBN4, YPEL1, PPME1, SMPD3, RANGAP1, AP3D1, KIRREL3, CARMIL2, GNB3, VPS35, KLHL10, VSIG10L, ATCAY, ARFIP2, TTC9B, MTUS2, CLTC, PPHLN1, RND1, ARIH1, PPP3CB, GCAT, CES5A, TTC19, MEAK7, MAFG, RTN3, HNRNPL, TPSB2, ACTR6, MYO5B, TCEA2, HUNK, P2RX6, PARP2, ZDHHC24, HDIP1, GVQW3, NMT1, AACS, ZKSCAN2, GPATCH1, NRXN3, PGAM5, ZNF473, EPN1, RNF152, ZFTA, GNAL, LINGO3, ZNF154, ITGA3, U2AF1, BTBD6, FLYWCH1, FAM171A2, SELENOV, ZNF470, CKMT1B, PARP6, SLC38A8, ZNF132, ZNF441, ZNF248, PCCA, ZNF286A, POLE, CMIP, FNDC3A, INSC, MSL3, ACTN1, DDX54, GTSE1, THY1, SHISA9, L1CAM, RILP, ATF5, BRSK1, RGS6, ACR, SLC9A6, JPH3, TINCR, CACNB1, EFL1, PORCN, CCNA1, ADPRHL1, FAM222B, PTPRO, VSTM2L, SPINDOC, IRF2BPL, PIGQ, TUBG2, PNCK, RASL10A, KIAA0753, CABP7, XPOT, CCDC106, CFAP119, OTUB1, CNFN, SF3B2, RAB37, DYRK1A, RAB3A, MAST1, LONP2, HEMK2, EFNB2, TIMM10B, MAP1A, ZNF317, PPP4R4, TOM1L2, NDEL1, RAD23A, GEMIN4, AMDHD1, SLC5A2, SRSF6, CACNA1H, PTGR3, ELK1, PDZD4, UNKL, BIRC2, RPS6KA4, RACGAP1, SPMIP5, KLHDC2, GGNBP2, DGKH, FARSA, DACT1, RUNDC1, KCNS1, PEX26
Column: elife-70779-fig8-data2.xlsx-Raw_enrichment_results-Unnamed_714
Caption: of the adjusted p-value of each term. See also Figure 8—source data 1 and **Figure 8—source data 2**  Enrichment results of the genes in the consensus module (colored ‘turquoise’)

Genes (257): MMD, RRN3, PPIP5K1, ZIK1, FAM110A, DYRK1B, L1CAM, UNC13A, WIF1, HSD11B1L, NACC1, DHPS, KCNC3, SS18L1, VCPKMT, RWDD2B, SLC32A1, GALR3, SLC23A2, PACS1, CAMK2G, ZNF385C, CRIP2, LINGO3, KIF21A, RTN4RL1, RAD51D, USP22, RTL8C, SPINDOC, FKBP11, SCN4B, XYLT2, NPIPB12, KRABD5, GRIK5, TNFRSF11A, GFOD2, CCR10, AKAP11, RAB40C, PDZD4, EPN1, FBXL19, NOMO3, AP2A2, PHLDB3, CLCN7, ZNF426, CERK, FGF14, ZCCHC3, WFDC2, DNASE1L1, ELK3, MBTPS1, DYRK1A, HIPK4, CACNG2, GOT2, MPPE1, CTSF, FLRT2, DCAF4, MPPED1, HSPA12A, EEF2, TUNAR, ANKRD54, TMEM132E, ZNF25, HCN4, IFNAR1, TRMT6, USP5, B4GALNT1, PLEKHA5, N4BP1, SLC7A1, CDADC1, SMIM17, SLC37A1, DAAM1, MAPK1, PDXK, MACROD2, LRFN1, LRRC28, ZNF570, TTI1, ASIC1, PPP6R2, ZNF681, MBD1, CELF6, TPSB2, CPEB1, NOTUM, L3MBTL1, PRICKLE1, PCNT, RND1, C11orf58, VSIG10L, ISM1, NALCN, SYP, PHF20, GRIA3, GNAO1, GNPNAT1, CCDC157, NRXN2, KREMEN2, HS3ST4, KRT81, HAPLN4, CIPC, CRTAM, GATD1, USP35, NETO2, CFAP410, ZFTA, FLRT1, TXNDC11, CD276, FTO, CALR, DUSP5, HSDL1, POLR1G, KIAA0513, NDN, EBP, FLOT2, SHOC2, ELFN2, NALF1, GNG7, RITA1, GALNT16, CKMT1A, GRIK4, RUNDC3A, KLHL33, SORL1, TTC19, HSPH1, RBM12, ORC6, GPI, C2CD2L, CCDC47, PTRH2, PLCXD1, SUDS3, PDGFD, GARIN5A, GNPTAB, OPRL1, AKAIN1, ZFP90, CALM1, ZNF181, MRTFB, JOSD1, CAPN5, TMEM191B, GNS, JMJD6, CDH13, CELF1, MGAT3, FLYWCH1, FGF13, KLHDC4, TBC1D3L, ZNF630, MEIOC, MYH10, LONP1, TIMM10B, HACD3, USP10, ZNF829, SPRYD4, ZNF671, PGAM5, TMEM132B, ZNF628, FARSA, ZNF382, GID4, ZC3H7B, ZNF830, ASPDH, CDK5R1, ZFP91, LOC122526780, AMER1, TFE3, CDK8, CENPV, ZNF324B, FRMPD4, RAP1GAP2, TMEM191C, HAS1, SLC35F4, SLC12A1, SHANK3, EFNB2, GALR1, BICDL1, PGM2L1, ZNF582, EXOSC6, GLOD4, MEGF8, NEFH, C17orf107, MAB21L1, COX10, CLP1, DHRS11, UBL4A, SAMD14, XPOT, HRH3, CLPTM1, DCUN1D2, STAC2, GSKIP, KCNMB4, ACBD4, UBE2I, PIP4K2B, PDE4C, ZNF215, MAST3, MEIS3, CCDC144A, ELAVL3, LTBP4, MAFG, GRP, SLC25A15, GPR173, SKA3, SLC38A8, ANKLE2, FADS6, OTUD7A, MARK2, SEZ6L, VAT1
Column: elife-70779-fig8-data2.xlsx-Raw_enrichment_results-Unnamed_715
Caption: of the adjusted p-value of each term. See also Figure 8—source data 1 and **Figure 8—source data 2**  Enrichment results of the genes in the consensus module (colored ‘turquoise’)

Genes (260): NOTUM, TMEM132C, NRSN2, LASP1, TMEM132E, ZNF267, INSL3, THOC5, GARIN5A, IL17RA, TEX30, ADAM11, STIP1, UBE2L3, YEATS4, SPTBN4, GATD3, SPINDOC, SUMO3, TMEM117, CKMT1B, RAB3A, GLS2, ZNF585A, TOX3, PARN, DIRAS1, GALC, MLX, YJEFN3, NPIPA9, UBASH3B, NOS2, DGCR6, ASMTL, MBTPS1, ZNF649, CHRNA7, JHY, HDIP1, ZNF575, CDH8, AP3B2, EDC4, SRRM4, PSMC4, SOHLH2, TUB, RAD23A, KREMEN2, MUC6, ZNF287, CDS2, ENO2, CAMTA2, FKBP11, NDUFAF5, LONP1, ZNF726, TMX4, NDRG3, UBE2I, FOSB, ARIH1, TSPYL2, GNAO1, GAS7, PPP1R16B, ATP6AP1, PPM1F, NT5DC3, GART, POLD3, ARF3, FAM171A2, KCTD17, ZDHHC22, SOCS7, PIP4P1, ASPHD2, VAC14, LRRC4B, XYLT2, SLC9A6, LIG4, RCOR2, HINFP, HS3ST3B1, KBTBD6, CDKL1, RASGRP2, FGF14, GEMIN7, BCL11B, SHFL, ZFP28, SNURF, LETMD1, ASGR1, SGSM2, NALF1, TIMM50, ZNF215, SULT4A1, G6PD, DRG2, TBC1D30, MARK2, SIPA1L3, NECAB2, BMP4, ADRA2A, CENPV, PKMYT1, DDN, SBF1, CTU2, BAIAP3, KPNA3, SCN4A, GNG7, ZNF814, SLC2A13, HEXIM1, RHBDL1, RBM20, SCN2B, ZNF528, C20orf202, AMFR, C16orf95, FBXW9, TEF, NLE1, P2RX5, SKA1, MAZ, KDM8, MFSD11, KLC2, KBTBD4, DACT1, SSBP4, GRIA4, KCNG2, PEG3, FTSJ1, ZNF134, RBM11, MC4R, GDI1, PLD6, CDH7, FGF9, GID8, NPTN, PDZD8, JKAMP, TANGO6, NPTXR, EPN1, AFG3L2, ZC4H2, ANKS1B, ENOX1, ZDHHC5, ITFG1, TRAPPC2, CNFN, ZNF324, SLC32A1, MAP2K1, ZNF33A, PSPN, MARCHF9, SPTBN2, ECSIT, TEDC1, ANKLE2, TBC1D25, KCTD2, RAC3, ZNF540, GAS6, PDCD2L, CCDC86, TM2D3, HSDL1, TTC7B, SMARCA1, APPBP2, RNF215, KATNAL1, LIG3, NCR3LG1, STX1B, ZNF793, EPN3, TAFA5, CCDC120, TOX2, RAB35, NARS2, MPHOSPH8, CMAS, FBXL20, DUSP14, PCP4, PAK1, SEZ6, AP3M1, NBR1, INSYN1, ZFYVE1, BFSP1, DPH1, PTPRR, MAPK8IP3, CALR, KRT8, SLC39A9, FXYD7, BMERB1, HCCS, WASF3, EPB41L1, NUMBL, DUT, RRP1B, C14orf132, TP53AIP1, SLC12A5, ZC3H7A, CD226, LDOC1, MRM3, PLBD2, DNASE1L1, CCT8, ARMH4, VRK1, SLC16A8, EIF3L, SLC8A2, CACNA1F, KIAA0513, CCDC144A, CNTNAP1, TECTA, WFDC1, MIEF1, B3GLCT, EPB41L3, CEND1, ZBTB7A, NOG, SORD, CABLES2, IER2, CIC
Column: elife-70779-fig8-data2.xlsx-Raw_enrichment_results-Unnamed_716
Caption: of the adjusted p-value of each term. See also Figure 8—source data 1 and **Figure 8—source data 2**  Enrichment results of the genes in the consensus module (colored ‘turquoise’)

Genes (261): GRIK1, ZNF468, ZNF615, SOCS7, BAIAP3, KAT14, ZSCAN5B, PKMYT1, PEG3, EGLN2, PTGES3L, CIT, PRDM10, DUOX2, GLT1D1, GID8, KLK5, TTC19, NNAT, RIC3, ZNF668, MAGEC3, DGKE, BAIAP2L2, PORCN, ABCG4, CLTCL1, ZMYM3, TMEM97, SLC5A3, GABRB3, UBE2L5, AMFR, ZNF304, MNT, CCNA1, BCAS3, ARF3, TENM4, PLEKHD1, SORL1, NELL2, GRB2, ZNF287, BCL11B, TP53TG3D, ZNF470, RTN2, PRPF19, NPIPA2, CSNK2A1, CHRNA4, CALB2, PGAP6, BBS4, EPOP, NRIP1, DPF1, ANO4, NIPA2, DIRAS1, MBTPS1, ZSCAN18, KBTBD7, CACUL1, CACNG4, DBF4B, SSTR3, CDIPT, GDAP1L1, FAM156A, PNPLA5, LRRK2, DCC, CAMKK1, TOLLIP, PEX26, PSPC1, MSL3, THOP1, ANGPTL6, BEAN1, MLLT1, TNPO2, TOP6BL, CCR10, ST8SIA1, ASPDH, ZNF441, RHEBL1, KPTN, MEGF8, ZNF33B, HOMER2, PTGES3, OTUB1, CACNA1A, TUB, NIPSNAP1, RAD51D, NPTXR, ZFP91, ZNF213, NPIPA9, GPR68, JKAMP, PRDM15, FSD1, CACNA1G, PHKB, SLX9, SLC16A7, RSL1D1, TMEM184B, KCNMB4, HSDL1, HSPA8, ZNF280B, ELL, VTI1A, SYT3, LIG4, MAST3, MN1, GSE1, NGB, NACC1, SLC66A2, DMKN, WDR13, ALKBH5, CDT1, SEH1L, HAS3, MSANTD4, MEAK7, RCOR2, SPATA7, SGCG, CBX6, MAP3K14, RTN1, OCRL, TMEM200C, ZNF587B, SPRING1, CHAMP1, ZNF503, RPGRIP1L, FAABTP, ADSL, GIT1, NLE1, YPEL1, ARL4D, MAPK8IP2, HEXIM2, MPZL3, CRTAM, FHL1, AP2A2, STRC, FKBP1A, CD276, GPR12, SLC25A41, GDI1, DACT1, XRCC1, CDKN3, ZNF875, RTTN, MAGIX, KRT18, GSG1L, DLGAP4, RNF152, VRK1, RAC3, NEUROD2, PAK5, HSP90B1, ABCC1, ATL1, IRS2, TPTE2, RASL10B, RBFA, ZFP3, FASN, AP1S2, ZBTB45, ATP6AP1, EFTUD2, AQP11, FAHD1, PDXK, CYP46A1, KCNK4, LTBP4, DDX28, MACROD2, ZNF830, UNKL, PGBD4, SCO1, PPP1R16B, G6PD, TIMM22, SUPT16H, NETO2, SEC14L4, AIRE, DTWD1, WIF1, DESI1, LCTL, YBX2, WDR24, RAD23A, FLCN, LASP1NB, OGFOD1, RBP5, BBIP1, PPP1R37, ZNF14, MGAT5B, EFNB2, MAP4K2, SERP2, CHGB, PLD6, KL, DLEU7, MAP3K10, DDN, TEX30, CHRDL2, ASMT, RIOX1, IKBKG, CNIH2, FGD1, ZNF575, DYRK1B, C1QTNF4, GDE1, CSRNP2, MARK2, ZNF181, KCNJ11, CDH22, SIRT4, PDE4C, ISLR2, CBLN2, FBXO31, PANX2, C19orf12, SACK1D
Column: elife-70779-fig8-data2.xlsx-Raw_enrichment_results-Unnamed_717
Caption: of the adjusted p-value of each term. See also Figure 8—source data 1 and **Figure 8—source data 2**  Enrichment results of the genes in the consensus module (colored ‘turquoise’)

Genes (262): GNPTAB, ABR, DENND6B, MAGED2, SMIM17, MTRF1, ACBD4, NETO1, WNT10B, GSE1, KCNMA1, SIRPA, NUMBL, RNF26, SACK1G, DAAM1, GLRA2, TUBA8, POU6F1, CFAP410, SLC38A1, UBASH3B, TRIM72, KCNN4, CATSPERG, RBFOX3, EML1, ANKRD27, RAI1, SRXN1, SERINC3, SHF, C2CD5, ZNF304, GCAT, TBC1D25, NUDT21, FTO, TUBGCP5, SLC12A6, ATP8A2, EVPL, TTC36, RNFT2, CHTF8, SLC25A17, METTL2A, DOC2A, RNMT, SLC25A23, PSPN, C15orf61, NOMO1, PLXDC1, FMNL1, CNTNAP1, SLC27A2, BMS1, RHEBL1, SHANK3, PNPLA3, ZNF563, KCNJ4, SKA3, GATD3, ZNF263, BRSK2, ANKRD42, EIF3A, CBX7, TTC9B, TIAM1, VMA12, C16orf95, MEI1, TSPYL2, MEIOB, SIPA1L3, NF2, SLC6A4, STS, ZSWIM4, SHC2, FLRT1, HCN4, ISM1, ZNF569, AKAP1, ZSCAN5A, BMP2, CSNK1D, UTP14A, NIN, CA10, ICAM5, DCLRE1A, FLCN, KLK10, TMEM132D, CATSPERZ, GLT8D2, FGF13, PIK3R2, JPH3, SLC35E4, AP2B1, SHANK1, ZNF556, ZNF93, CACNG1, ZNF814, SEPTIN5, NALF1, ABCC8, SIX4, NONO, NBEA, CCDC86, FAABTP, NOMO3, CLCN7, REXO5, B4GAT1, ZNF778, TAFA2, EPOP, GCH1, UBL4A, CLDN6, CBLN2, SYT12, RUNDC1, CYP46A1, TNFRSF11A, GABRA5, RTN1, EXOC3L2, SLITRK4, ZNF329, RCOR2, USP2, TTI1, IER2, CCDC177, SPRYD3, TOP1, ZNF845, SSBP4, MAPK1, NACC1, BTBD1, ZNF575, TNK1, BCL11B, TDP1, RNASEH2B, SLC25A15, KCNB1, GSPT1, CKMT1A, CCDC88C, INSYN1, GGNBP2, ACOT4, PPP2R5B, NLE1, DKC1, SACK1D, SEMA6B, ESRP2, RAB40C, USP12, CFAP61, TTC5, USP25, RAD51D, RBM23, PHLPP2, ARHGEF7, RBBP7, ADPRM, AHSA1, MPHOSPH8, UPK1A, SHOC2, RTBDN, LMO1, FBXL16, UNKL, ADNP2, PITPNB, RAP1GAP2, PROSER3, PIP4K2B, HSPH1, HSDL1, THOP1, ORC6, TUBA1B, ZNF780A, LONP2, ZNF749, DUS1L, SIAH3, SLC37A1, LRRC55, NUP93, SPINT2, IRS2, PRIM1, PTPRM, SYP, ZNF541, CRHR1, YEATS4, GRIP1, CYP1A1, KBTBD3, TUBB4A, REX1BD, ZCCHC3, XRRA1, GATC, KAT14, GNAZ, CLMP, ADAM11, CMTM1, CCDC144A, CNTN1, ADARB1, DNAJC5, ADAD2, MUC6, EFNB2, ITFG1, TRHDE, PGAP3, GDI1, CD163L1, ATP2A3, PPP2R1A, NUP88, DUSP3, MBD2, SBK1, BICDL1, CENPV, OPA3, SLC35A2, KCTD14, ATP1A3, USP10, JHY, OTUB1, RIC3, IRGQ, TMEM132A, DSN1, APLP2, CHRNA4, SIM2
Column: elife-70779-fig8-data2.xlsx-Raw_enrichment_results-Unnamed_718
Caption: of the adjusted p-value of each term. See also Figure 8—source data 1 and **Figure 8—source data 2**  Enrichment results of the genes in the consensus module (colored ‘turquoise’)

Genes (261): PIP4K2B, RTL5, XRCC1, PARP2, ZNF544, PDYN, P2RX5, SHISA9, TOM1L2, MTUS2, MYADM, ADAD2, RPAIN, AASDHPPT, MAP2K4, USP27X, OGFOD1, MADCAM1, DCLK1, YEATS4, FASN, ST13, DKC1, TMEM59L, AP1S2, KBTBD6, GRK2, DHRS11, ZNF682, TLK2, IGLON5, N4BP1, JHY, ZNF512B, CBX8, HRK, PTGIS, THRSP, KCNC1, VN1R1, NETO1, SDR9C7, B3GLCT, USP2, PDXDC1, MSL1, SIX4, BCAT1, GRAMD1B, POLR3A, NF1, CPNE7, ZNF407, NLGN2, FOXK2, CABP1, ATXN7L3B, NBR1, ZSWIM9, ZGLP1, FLCN, OTUD5, HDIP1, ADAMTS8, GRK5, CDH7, MAST1, ARSG, DPF1, JKAMP, OSBP2, CRHR1, MIEF1, HIPK4, EVL, MPP1, TLCD3B, CDCA5, GALR3, SYNGR1, TRIB3, STOML1, RNF157, MED9, SLC2A3, TMX4, SCRT2, HEXIM1, MAPK8IP3, MPP3, ARHGAP36, ZFY, CCDC157, FBXO34, OTUB1, STIP1, TOP1, CACNA1A, JPH3, GGN, TOLLIP, TIGD7, SARM1, PRMT5, MARK4, ZNF749, MCOLN1, ZNF570, NEU3, SLC38A6, PKNOX1, KCNMB4, PTPRT, TXNRD1, MAGED2, TOM1L1, TMEM191B, PHKB, CACNB1, KREMEN1, THY1, KIAA0513, SLC47A1, CHODL, SPPL2C, RAB35, PNMA1, THUMPD1, FLRT1, LDOC1, TDRD12, GNB1L, RTL6, DGKH, PPM1F, ZSCAN1, STS, IGFBP6, SNRPN, PSMC1, ELL, INTS6, NALF1, ZNF57, CMTM4, MAP2K5, DEGS2, SHROOM2, MED6, RBBP9, ALKBH1, MEAK7, ZNF213, SLC30A4, NPTN, ZNF528, KLK5, HUNK, GNG13, ZNF222, PCBP3, INSM1, AMFR, PDE4C, KLHDC4, TRPM2, ZNF549, UBE2G1, CPLX3, PTGES3L, TUBA1B, GABRG3, ATRNL1, ZNF180, TRIM66, EGLN2, TMEM25, PSPC1, ARL2BP, RILP, LPCAT4, DDN, TEX29, ABHD12B, WDR76, DMWD, LMO1, REPS2, TTC9B, PRPF19, TRIP11, RAB12, USP51, PROSER3, HSPA8, HLCS, RHBDL1, CATSPERG, NPHS1, TRHDE, SLC4A8, DEDD2, FGF9, UTP4, MTMR4, PRPH, KCNQ2, PLD6, EFTUD2, ZNF582, JOSD1, RET, PALM3, CD6, ESCO1, SUCLA2, C16orf95, C2CD4C, EIF3C, PPM1H, IER2, SIPA1L3, AMIGO2, TASP1, ZNF821, PPHLN1, TM6SF1, PDZD9, AP2B1, MOB2, RTN4RL2, TIPE1, PARPBP, LIG4, ESRRA, CRB3, WDR13, SUMO3, AFF2, DMXL2, DLG2, CYP46A1, TNPO2, ARHGEF7, SREBF2, HAS1, WDR7, SBF1, SLC29A2, ADRA2A, PKIG, SYNGR3, SLC32A1, RNF6, LASP1NB, TTI1, SLC7A6, SLC25A41, RIMBP2, BCR, PYDC1
Column: elife-70779-fig8-data2.xlsx-Raw_enrichment_results-Unnamed_719
Caption: of the adjusted p-value of each term. See also Figure 8—source data 1 and **Figure 8—source data 2**  Enrichment results of the genes in the consensus module (colored ‘turquoise’)

Paper: PMC9005191 (part 71 of 167)
